Gene lists read by software from the paper's tables and supplementary files (Rummagene). Names were converted to human gene symbols, whatever the organism studied; row order is not kept.

Genes (48): AIMP1, CCL3, CCL7, CCR9, CRLF1, CRLF3, CXCL10, CXCL11, CXCL14, CXCL6, CXCL8, EIF2AK2, FOXK2, GBP2, IFI16, IFI30, IFIT3, IFITM2, IFITM3, IFNA16, IFNA5, IFNGR1, IFRD1, IFRD2, IL11, IL11RA, IL12A, IL12B, IL13RA1, IL15, IL18, IL1A, IL6, IL7, ILF2, ILF3, IRF1, IRF2, IRF3, IRF5, IRF9, ISG15, ISG20, NFIL3, RAX, SP110, TNFRSF9, ZEB1
Column: main.nxml--Gene
Caption: 36-fold induction of 57 interferon-related genes and other cytokine/chemokine genes at the transcriptional level (**Table 1**)  Affymetrix array analysis of the expression profile of interferon-related and cytokine/chemokine genes in IBV-infected Vero cells1. Interferon-related and inducible genesISG2044-kDISG15IRF1IFT2IFIT4IFRD1ISGF3GGBP2IFRD21-8UPKRIRIFI30IFI16IRF5IRF29–27IFI16bPKRIFI41IFNGR1IRF3IFNA5RAXIFNA16IFITM2IFITM32. Other cytokines and chemokinesH174SCYA3SCYA7IL12AIL6IL8NFIL3IL1ASCYB10IL15TCF8ILF3FusinILF1SCYE1SCYB6ILF2CREME9IL11IL12BTNFRSF9WSX-1IL11RACCR9IL18IL13RA1IL7CRLF1SCYB14

Paper: PMC7111953
